Paper: PMC12635346
Gene lists read by software from the paper's tables and supplementary files (Rummagene). Names were converted to human gene symbols, whatever the organism studied; row order is not kept.

Column: 41598_2025_Article_24780.nxml-Table_1-Group
Genes (7): BAG6, C6orf47, CLIC1, GPANK1, MSH5, PRB3, WHR1
